Paper: PMC6048363
Source: Rummagene, which extracts columns of genes from supplementary tables. Genes are given as human symbols even where the study used another organism, and not in the table's order.

Column: mmc2.xlsx-Table_S2-Unnamed_1
Caption: splice sites, mutually exclusive exons, skipped exons, and retained introns (Figures 7A and S7A; **Table S2**)  Table S2. Splicing Events Altered during OIS, Related to Figure 7
Genes (347): AKT1 CREBZF ANKRD27 CLDN12 NAA80 GOLGA4 HSD3B7 HSD11B1L SKA2 GSG1 KIRREL1 RAI14 GAS2L1 DNASE1 HNRNPH1 TRMU WASF3 TREX1 KRIT1 PTGR1 DENND4C ACOX1 TOP1MT ARVCF EXO5 TXNRD1 SVIL RUFY3 PPIL3 BTBD3 PDE4DIP ANK3 EHBP1 MTMR3 MATCAP1 DNAJC22 NUMB MAST3 ZNF618 AKAP9 ATE1 EXOC6 RAPGEF2 KIF17 GNB5 ADCK2 SSR2 RPP14 AIRIM WDR53 ANXA2 NDUFAF7 DMD FAM114A2 ULK4 AFF3 TTC23 CCSER2 NPRL2 CHTF18 CPNE1 TAFAZZIN KHDC4 ADGRB2 CLDN15 ISCU RBM5 RPS24 SAMD4A FRYL TRIQK REPS1 RNF38 ODF2L MYL6 ELOVL1 DNAJC25 PMS1 CAMTA2 CDKL3 CD99 ARMC6 NUDT13 RNH1 RBM3 OCIAD1 AKAP13 YDJC TAF1C NHSL1 WSB1 DEDD2 PPIP5K2 ISOC2 N4BP2L2 FMR1 ABI1 SPOUT1 DUS1L SIPA1L1 ZSCAN18 ATP13A3 INVS WDR37 ASAP2 PLCXD1 SCAF8 ZFYVE27 NDUFS8 RIF1 PREPL UPP1 NCOA1 ELP2 TTLL5 SFI1 RSRC2 SMTN UBOX5 SMG1 R3HDM1 LRRC20 PRELID3B MTHFSD PRPF40A TUBGCP4 RHBDD1 BTAF1 SPATA18 ABCD4 TBC1D12 ZNF782 ARRDC1 ABHD3 TOPBP1 LMLN TASOR2 THAP6 RFFL MMP24OS KAT6A C19orf12 MICAL2 SLC35E1 CAPN15 NLRP1 BTN3A2 CPNE7 SSH3 CDK10 SREBF1 POLI DNAI4 LRIF1 PCBP4 TPM1 EVC MZF1 SCYL3 HDAC5 LRR1 EWSR1 RWDD2B FAM120C FAM13B CRACR2B CARD8 TEDC1 PCNX2 OGG1 FLOT1 KIF3A SPATA6 SLC2A11 ROBO3 SANBR DIAPH3 VPS13B ZNF708 RPGR POLL PLA2G6 PICALM POLE2 OPN3 HMGN1 MPHOSPH8 PLEKHM2 CREM SERP2 ATP5F1C RBM6 SIRT6 HPS4 SLC2A8 ANKS3 ZMYM5 NRM SYNGAP1 KLC1 PCNX3 CCHCR1 TKFC EME1 CHD2 PRMT2 BAZ2B ZFAND6 NCOR1 ZNF585B UBE3D PUM2 ATG2A PIF1 RNF146 ERBIN CACNA1A PRUNE1 TMUB2 LTBP4 BPTF ZNF250 CASP1 CLK4 HACL1 CHFR PIDD1 ZNF655 KRABD4 FAM131A ZNF789 RNF121 TTF1 TENM4 JKAMP MTRF1 EXOC1 SS18 PXN MARK3 WNK4 SLC17A9 NUP42 PCK2 SDR39U1 ZNF462 MAP4K3 RFC5 KIF13B APEX1 ANKRD10 SPHK1 SPP1 LNPK ARL4A FBF1 TBL1X CCP110 ARFIP1 KIFC3 MICAL3 ABCF3 MRPL52 PRMT7 DST PRPF40B ARMCX5 WARS1 SYTL2 SSBP4 ADAMTSL5 DLG3 CAPRIN2 VEPH1 TAPBP CEP72 CEP164 OSBPL6 IFT22 ERI2 FCGRT MAN2C1 EXOG SORT1 SLC30A6 SLC37A4 INTS7 CPEB2 CYP4V2 PLCD4 PARP6 LUC7L CASK SGIP1 FAXDC2 XRRA1 RNF217 CTSB ANKRD13D MARF1 RAB6A ZNF415 BCAS3 TCAIM NASP THYN1 DOCK7 TMEM14C ZNF254 LAMA5 HAUS1 ZNF133 HMBOX1 AZIN2 ZC3H11A AURKA WASF1 PPT2 TMEM18 CFAP410 ZNF106 ST3GAL6 GAPVD1 PGGHG DNM2 SNX14 SENP7 ITGA6 CLOCK MDC1 TUT4 RABGAP1L REX1BD MUTYH UPRT SLC43A1 WDR27 CCDC14 AFDN DZIP1 OXR1 YIPF1 CCDC136 PLEKHA6 EPB41L1 FN1 RFWD3

Column: mmc2.xlsx-Table_S2-Unnamed_2
Caption: splice sites, mutually exclusive exons, skipped exons, and retained introns (Figures 7A and S7A; **Table S2**)  Table S2. Splicing Events Altered during OIS, Related to Figure 7
Genes (346): ZNF782 BAZ2B PDE4DIP SFI1 CHFR CASP1 KIRREL1 MUTYH WASF3 RNH1 UBE3D SLC35E1 CDKL3 PCNX3 SSR2 PMS1 AURKA TOPBP1 SIPA1L1 PIF1 FN1 KRABD4 MTHFSD SREBF1 ATP13A3 HNRNPH1 TRMU EXO5 CRACR2B GAPVD1 ZNF618 SERP2 ISOC2 NCOR1 DST LRR1 TBC1D7 KRIT1 SNX14 HAUS1 PRMT2 WDR53 REPS1 THYN1 PRMT7 ARMC6 TTC23 WARS1 RWDD2B ARFIP1 ULK4 ANKRD10 HACL1 UBOX5 TMEM18 TOP1MT TMUB2 CREBZF CAPRIN2 ABI1 LTBP4 WSB1 FRYL PRPF40B N4BP2L2 CYP4V2 SLC37A4 PRUNE1 OXR1 NDUFS8 PTGR1 RNF38 CACNA1A HSD11B1L ZSCAN18 SENP7 PGGHG WDR27 SLC17A9 ADAMTSL5 TEDC1 AIRIM AKAP9 MMP24OS WASF1 DOCK7 SORT1 CPEB2 ROBO3 CPNE1 ANKRD27 DEDD2 SS18 SYTL2 PLEKHM2 EVC GSG1 CDK10 MTRF1 SLC2A8 SCYL3 ODF2L AFF3 POLL EME1 BTBD3 ADCK2 EXOC1 CLDN15 NPRL2 NRM CFAP410 SMTN KIFC3 RFC5 NDUFAF7 FAM13B SKA2 ARVCF TASOR2 PLEKHA6 TAPBP ZC3H11A SLC2A11 NCOA1 FAM120C POLI C19orf12 HMGN1 RPP14 PLCXD1 SLC43A1 LAMA5 RSRC2 LRRC20 IFT22 DNAJC22 ISCU PRELID3B JKAMP CEP72 DLG3 EPB41L1 OGG1 SPATA18 CASK EHBP1 SPP1 UPRT FCGRT TBL1X AKT1 ANK3 TCAIM NUP42 EWSR1 YIPF1 MARF1 TTF1 RFFL TBC1D12 CHTF18 YDJC NUMB MAP4K3 ATE1 DUS1L UPP1 MYL6 SYNRG CEP164 ZFAND6 PPIL3 AKAP13 DENND4C RPS24 TAF1C MICAL2 KIF13B PCK2 ABCF3 PARP6 DZIP1 SSH3 REX1BD NUDT13 XRRA1 CLK4 PCNX2 DNAJC25 ASAP2 SCAF8 PLCD4 SMG1 CARD8 RNF217 BTAF1 FAM114A2 ST3GAL6 SLC30A6 NASP CCSER2 ZMYM5 HDAC5 DNM2 ZNF250 TPM1 TKFC PPIP5K2 MDC1 HMBOX1 RHBDD1 SDR39U1 DMD RUFY3 SSBP4 TMEM14C RNF121 MTMR3 ZNF585B ZNF462 ZNF254 RAPGEF2 SYNGAP1 ACOX1 SANBR ANKRD13D CPNE7 ZNF655 SGIP1 ZNF708 NLRP1 KHDC4 LUC7L ARMCX5 ARRDC1 CTSB PRPF40A ZNF133 ERI2 ZNF415 R3HDM1 CREM MICAL3 PPT2 RBM3 GOLGA4 SIRT6 CAMTA2 ANKS3 OPN3 RAB6A ELOVL1 HPS4 AFDN RAI14 CLOCK SPHK1 OCIAD1 PUM2 TXNRD1 RABGAP1L CHD2 RPGR CCP110 POLE2 CLDN12 ATG2A DIAPH3 TREX1 TTLL5 PXN BPTF EXOC6 ARL4A SPATA6 VPS13B LMLN VEPH1 KIF17 MATCAP1 RBM5 OSBPL6 EXOG ZFYVE27 ELP2 HSD3B7 SAMD4A KLC1 FAXDC2 ERBIN INTS7 LNPK WDR37 CCHCR1 PICALM ANXA2 ATP5F1C CD99 ZNF789 RBM6 FLOT1 TUT4 FBF1 CCDC136 KIF3A MAST3 FMR1 PCBP4 MZF1 THAP6 ZNF106 PREPL MARK3 SVIL RIF1 APEX1 NHSL1 BTN3A2 CCDC14 MAN2C1 GAS2L1 BCAS3 DNAI4 WNK4 GNB5 TENM4 RFWD3 PIDD1 ITGA6 INVS DNASE1 SPOUT1 TRIQK ADGRB2 LRIF1 MPHOSPH8 ABHD3 RNF146 ABCD4 PLA2G6 KAT6A CAPN15 MRPL52 FAM131A TUBGCP4
